Paper: PMC11330984 (part 2 of 2)
Gene lists read by software from the paper's tables and supplementary files (Rummagene). Names were converted to human gene symbols, whatever the organism studied; row order is not kept.

Column: 41467_2024_51229_MOESM6_ESM.xlsx-MYC_UP-ID_SYMBOL
Genes (1165): AATF, ABCA3, ABCB1, ABCC4, ABCC5, ABCF2, ABCG2, ABHD6, ABT1, ACSL1, ACTBL2, ACTC1, ACTN2, ACTR5, ADAMTS17, ADAMTS8, ADARB1, ADAT2, ADCY8, ADCYAP1R1, ADGRA3, ADGRB1, ADM, ADPRH, ADRA2C, ADRB2, AFAP1L1, AFG2B, AGAP6, AGPAT5, AGXT2, AHI1, AIRIM, AK4, AKAP1, ALDH1A3, ALG1, ALKBH2, ALOX12B, ALOXE3, ALPK3, ALS2CL, AMER1, ANKEF1, ANKH, ANKRD13B, ANKRD2, ANKRD27, ANKRD34B, ANKRD39, ANKS6, AP1S3, APLN, ARC, ARFGEF3, ARHGAP20, ARHGAP22, ARHGAP6, ARHGDIB, ARHGEF16, ARID3B, ARID5A, ARK2C, ARL14, ARMC6, ARRB1, ARRB2, ARRDC2, ASB13, ASB9, ASCC2, ASIC2, ASPNAT, ATAD3A, ATAD3B, ATF3, ATP10D, ATP1A3, ATP6V1B1, ATP6V1C2, ATP6V1E2, ATXN7L2, AUNIP, AVPI1, AXIN1, B3GALNT1, B4GALT7, BAG1, BATF3, BCCIP, BCL2A1, BCS1L, BDH1, BEND3, BHLHA15, BIK, BLMH, BMP2, BMP6, BNIP3, BOC, BOP1, BRF1, BRI3BP, BRINP2, BYSL, BZW2, C10orf95, C12orf42, C19orf44, C4orf36, C7orf57, CA12, CA13, CA2, CA8, CACNB4, CAD, CALHM2, CALML4, CAMKK2, CAMKMT, CAMKV, CAPN15, CARMIL2, CARNMT1, CASKIN1, CAVIN2, CCDC136, CCDC138, CCDC181, CCDC3, CCDC59, CCDC78, CCDC85B, CCDC85C, CCDC86, CCL3, CCND2, CCNO, CCR4, CD163L1, CD1D, CD247, CD3D, CD55, CD83, CDC123, CDC42EP2, CDIN1, CDKL1, CDO1, CDX2, CEBPD, CENPP, CENPT, CENPV, CFAP157, CFAP263, CFAP45, CFAP58, CFAP97, CGREF1, CHAC2, CHCHD4, CHCHD6, CHCHD7, CHEK2, CHPT1, CHRNA9, CHST4, CINP, CIPC, CISH, CITED1, CLCN2, CLDN1, CLMN, CLPB, CLPP, CLUH, CMC1, CNKSR2, CNNM3, CNTN3, CNTNAP1, COA7, COL13A1, COL17A1, COL19A1, COQ10A, COQ8A, COX10, CPLX1, CR2, CRACR2A, CRYBG2, CSPG5, CSRP3, CT45A5, CTH, CTRL, CTU1, CTU2, CUBN, CUL1, CUTC, CXCR6, CYB5D1, CYP19A1, CYP1A1, CYP24A1, CYP2U1, CYP7B1, CYTH4, DACH2, DCAF12L1, DCAF4, DCAF4L1, DCC, DCLK3, DCT, DCTPP1, DCUN1D5, DDAH1, DDC, DDI2, DDIT3, DDN, DDX10, DDX28, DDX31, DDX51, DDX55, DEPDC7, DESI1, DFFB, DGAT2, DGKE, DHCR7, DHODH, DHRS13, DHX33, DHX34, DHX37, DIAPH2, DIMT1, DKK1, DKK2, DLAT, DLGAP1, DLL3, DMRT1, DNAAF2, DNAAF3, DNAH17, DNAH3, DNAJA3, DNAJC2, DNAJC6, DNPEP, DOC2A, DOCK9, DPF3, DPH1, DRG2, DTWD1, DTX4, DUS2, DUS3L, DUSP2, DUSP9, DYNC2H1, EBAG9, EBF3, EBNA1BP2, ECE2, ECHDC3, EDNRA, EEF1E1, EEF2K, EEF2KMT, EEPD1, EFNA5, EGLN3, EIF1AX, EIF2B3, EIF3J, ELMO3, ELOA, ELOF1, ELOVL6, ELP2, ENAM, ENKD1, ENTPD1, ENTR1, EPB41L4B, EPCAM, EPHA8, ERBB4, ERC2, EREG, ERG, ERICH1, ERVMER34-1, ESRRA, ESRRB, ETV4, EXOSC4, EXOSC5, EXOSC7, EXPH5, F12, FABP5, FAM107B, FAM117B, FAM124A, FAM184A, FAM185A, FAM216A, FAM234B, FAM241A, FAM53B, FAM81A, FAM86B1, FARSA, FASTKD1, FASTKD3, FASTKD4, FBXL22, FBXL6, FBXO31, FBXO41, FBXO45, FBXW9, FCRLB, FEM1A, FERMT1, FEZ1, FGF21, FHIP1A, FKBP5, FLVCR1, FNDC8, FOXA3, FRAT2, FRMD3, FSAF1, FUT1, FXN, FYCO1, FZD4, FZD5, FZD8, G0S2, GABRA5, GABRB2, GALNT14, GALNT18, GAP43, GAPDHS, GAR1, GAREM2, GARNL3, GCAT, GCDH, GCFC2, GCH1, GDF15, GEMIN4, GEMIN5, GEMIN7, GFM1, GFOD1, GJB3, GLOD4, GLRX2, GMDS, GNB1L, GNL2, GNPDA1, GNPNAT1, GOLGA8A, GPAT3, GPATCH4, GPD1L, GPR12, GPR156, GPR157, GPR26, GPR27, GPR3, GPR45, GPR63, GPRC5B, GRB14, GRIA4, GRIP2, GRPEL1, GRWD1, GSG1, GTPBP3, GTPBP4, GYG1, HAGHL, HCCS, HDHD5, HEATR1, HES7, HIP1R, HK2, HMGCS1, HOMER1, HOXA3, HOXC8, HPCAL1, HPCAL4, HRG, HRNR, HS6ST3, HSPA12A, HSPA12B, HSPA6, HSPB3, HSPBAP1, HTR3A, HYAL3, ICOSLG, IDH3A, IFIT5, IFRD2, IFT56, IFT57, IGDCC3, IGHMBP2, IGSF9, IL12A, IL17D, IL18R1, IL1R2, IL24, IL32, IL33R, IL6R, IMMP2L, IMP4, IMPDH1, INHBE, INO80C, INPP5D, INSC, INSL4, IPPK, IRF8, IRX6, ISCA1, ISG20, ISM2, ITGAM, ITPR1, ITPRIPL2, IVL, JAKMIP1, JMY, JPH1, KAT2A, KATNB1, KATNBL1, KAZN, KBTBD11, KBTBD6, KBTBD8, KCNA3, KCNA4, KCNAB2, KCNC1, KCNC3, KCNC4, KCNG3, KCNK3, KCNK5, KCNQ2, KCNQ3, KCNQ5, KCNT1, KCNV1, KCTD12, KCTD8, KDM2B, KHK, KIF1A, KIF9, KLF15, KLF16, KLHL18, KLHL21, KLHL31, KLHL8, KRI1, KRT34, KRTAP2-3, L3HYPDH, LAMC3, LARGE2, LARP1B, LARP4, LDLRAD3, LETM1, LGI2, LIN28B, LINGO1, LINGO2, LONP1, LPIN2, LPL, LRFN1, LRRC38, LRRC8D, LRRC8E, LRRK1, LRRN4, LSM10, LTBR, LY6K, LYAR, LYN, LYSMD2, MACIR, MACROD1, MAK16, MANEAL, MAOA, MAP2K3, MAP3K21, MAP3K5, MAP6D1, MARCO, MARS2, MAST2, MATK, MBLAC2, MCAT, MCIDAS, MCOLN2, MCRIP2, MDN1, MEN1, MET, METTL8, MIDEAS, MIPEP, MIX23, MLC1, MLF1, MLKL, MLLT1, MMP17, MOB3B, MOB3C, MOK, MON1A, MPI, MPP3, MPV17L2, MRAS, MRM1, MRM3, MRPL2, MRPL34, MRPL36, MRPL4, MRPS12, MRPS17, MRPS2, MRPS25, MRPS26, MRPS31, MRPS6, MRRF, MRTO4, MSTO1, MSX1, MTFMT, MTFR1, MTIF2, MTLN, MTRR, MTSS1, MTSS2, MYBBP1A, MYH15, MYO1E, MYO1G, MYO7B, MYPN, N4BP3, NAA20, NAA25, NAA80, NAF1, NALF2, NAMPT, NANS, NAT10, NBEAL2, NCBP2AS2, NCDN, NCLN, NCR3LG1, NDUFAF2, NDUFAF4, NDUFAF7, NECTIN4, NELFA, NELL2, NETO1, NEURL1, NEURL4, NFKB2, NIP7, NIPAL4, NKD2, NKX2-5, NLE1, NLRC5, NMD3, NOAZFP, NOB1, NOC2L, NOC3L, NOC4L, NOL6, NOL8, NOLC1, NOM1, NOP14, NOP16, NOP2, NOPCHAP1, NOS2, NOS3, NOXO1, NPPB, NR0B1, NR1D1, NR1I2, NSMF, NSUN5, NT5C3A, NT5M, NTHL1, NTRK2, NUDCD1, NUDT11, NUDT19, NUFIP1, NUP62CL, NXT1, OLIG2, OLR1, OPRL1, ORAI1, OSBPL1A, OSBPL6, OTUD6B, OXCT1, OXNAD1, OXSM, P2RX5, P2RY1, PACRGL, PALB2, PALD1, PAQR5, PAQR7, PCID2, PCOLCE2, PDCD11, PDCD2, PDCD2L, PDE1B, PDE3B, PDE4D, PDGFD, PDIA5, PDK1, PDP2, PDSS1, PDZRN3, PEG3, PEX11A, PEX5, PFAS, PGAP4, PHAF1, PHKA1, PHLDA2, PHLPP1, PICK1, PIGL, PIK3AP1, PINX1, PISD, PITPNC1, PITRM1, PITX1, PKMYT1, PKP3, PLA2G12A, PLA2G4A, PLAAT1, PLB1, PLCL2, PLEKHA1, PLEKHB2, PLEKHG4, PLK3, PLS1, PM20D2, PMM2, PMPCA, PNO1, PNP, PNPLA7, PNPT1, PODXL2, POLG2, POLR1B, POLR1C, POLR1F, POLR1G, POLR2H, POLR3G, POLR3K, POLRMT, PPARG, PPARGC1B, PPAT, PPFIA2, PPID, PPIF, PPL, PPM1J, PPP1R14C, PPP1R16B, PRADC1, PRELID3A, PREX2, PRICKLE3, PRKAR2B, PRMT5, PROSER2, PRPF19, PRPF4, PRR5, PRRT4, PRRX1, PRRX2, PRTG, PRUNE2, PSD4, PSG11, PSG4, PSG9, PSMB10, PSMG1, PSMG4, PTCD2, PTCD3, PTDSS1, PTDSS2, PTGS1, PTPRR, PTPRU, PTRH2, PTX3, PUM3, PUS1, PUS7, PVR, PWP1, PWP2, PWWP2B, PXK, PYGL, QDPR, QRFPR, QSOX2, RAB20, RAB38, RAB39B, RAB3A, RAB3IL1, RAP1GAP2, RAPGEF5, RASD2, RASGRP2, RASL10B, RASL11A, RBBP8, RBFOX3, RBM18, RBM28, RDH13, RELB, RELL2, RELT, REXO4, RFESD, RGS14, RGS16, RGS2, RGS7, RGS9BP, RHBDF2, RHOF, RHOV, RHPN2, RIMS4, RIN1, RINL, RIOK1, RIOX2, RIPPLY2, RITA1, RLIG1, RNASEH1, RNF126, RNF138, RNF149, ROR2, ROS1, RP9, RPA4, RPF2, RPIA, RPP38, RPP40, RPRML, RPTOR, RPUSD1, RPUSD2, RPUSD4, RRAD, RRP1, RRP12, RRP15, RRP1B, RRP8, RRP9, RTN4RL1, RUVBL1, RXYLT1, RYR2, SACK1B, SACK1G, SAMD5, SCARB1, SCARF2, SCEL, SCIN, SCN4A, SCO1, SCRT1, SDAD1, SDHAF1, SDHAF3, SEMA3G, SEMA5A, SERINC5, SERPINB2, SERPINB7, SESN2, SETD6, SFRP1, SFXN4, SGTA, SH2B2, SH3BGRL2, SH3GL3, SH3RF3, SHANK3, SHISAL2B, SHQ1, SHROOM1, SIK1, SINHCAF, SIPA1L3, SIX2, SLA, SLC16A1, SLC16A10, SLC16A7, SLC19A1, SLC19A2, SLC1A6, SLC24A4, SLC25A15, SLC25A19, SLC25A22, SLC25A32, SLC25A33, SLC25A4, SLC27A2, SLC27A4, SLC27A5, SLC29A1, SLC29A2, SLC29A3, SLC30A3, SLC35C1, SLC35E4, SLC35G1, SLC38A4, SLC39A4, SLC39A6, SLC39A8, SLC43A2, SLC43A3, SLC46A1, SLC5A10, SLC5A4, SLC5A6, SLC6A11, SLC6A15, SLC6A8, SLC7A2, SLC7A6, SLC8A1, SLC9B2, SLCO4A1, SLCO5A1, SLITRK4, SLX9, SMKR1, SMN2, SMPD2, SNAPC4, SOAT2, SORD, SOWAHC, SPACA7, SPATA13, SPHK1, SPNS2, SPOUT1, SPR, SPTBN2, SPX, SRPRB, SSBP4, SSUH2, ST3GAL4, ST6GALNAC2, STARD9, STBD1, STC2, STEAP1, STK10, STK26, STK31, STOM, STX1A, STYX, SUGCT, SUPV3L1, SURF2, SYBU, SYNGR2, SYPL2, SYT12, SYT13, SYT16, SYT7, SYTL3, TAF4B, TAL1, TARBP1, TARS3, TATDN2, TBC1D14, TBC1D24, TBC1D30, TBC1D4, TBC1D8, TCOF1, TEAD4, TEDC2, TERT, TEX2, TEX29, TFAP4, TFB1M, TFB2M, TFEC, TFR2, TFRC, TGM4, THEM4, THOP1, THSD1, THSD4, THSD7B, TICAM1, TIGD4, TIMCC, TIMM17A, TIMM21, TIMM44, TIMM8A, TIPARP, TIPIN, TLCD1, TLCD3A, TMEM158, TMEM161A, TMEM177, TMEM184A, TMEM201, TMEM243, TMEM33, TMEM38A, TMEM38B, TMEM51, TMEM52, TMEM63C, TMEM64, TMEM70, TNF, TNFRSF8, TOMM40L, TOP1MT, TPD52, TPD52L1, TPRN, TRABD, TRAF1, TRAF3, TRAP1, TRIAP1, TRIB1, TRIB3, TRIM14, TRIM35, TRIM36, TRIM47, TRIM58, TRIM7, TRIM9, TRIT1, TRMT44, TRMT6, TRMT61A, TRMU, TRNT1, TRPA1, TRPV2, TSEN2, TSEN54, TSHR, TSPAN33, TSPAN4, TSPAN7, TSPO, TSR1, TTC27, TTLL12, TTLL2, TTLL4, TTYH2, TUB, TUBAL3, TUBGCP4, TWIST2, TWNK, TXLNG, TXNIP, TYSND1, TYW1B, UAP1, UBALD1, UBE3D, UBIAD1, UCK2, UGT8, ULBP3, UMPS, UQCC1, UQCC4, URB1, URB2, USP36, UTP15, UTP20, UTP3, UTP4, VAV1, VEGFA, VPS13A, VSTM1, VXN, WDCP, WDR12, WDR3, WDR35, WDR36, WDR4, WDR74, WNT10B, WSCD1, WT1, WWC1, XIRP1, XIRP2, XK, XPO5, XPO6, YARS2, YDJC, YRDC, ZC3H12C, ZC3H8, ZDHHC23, ZDHHC9, ZFP82, ZFYVE27, ZMPSTE24, ZMYND19, ZNF114, ZNF165, ZNF23, ZNF239, ZNF283, ZNF284, ZNF30, ZNF324, ZNF324B, ZNF343, ZNF37A, ZNF404, ZNF485, ZNF512B, ZNF550, ZNF566, ZNF57, ZNF582, ZNF583, ZNF584, ZNF589, ZNF593, ZNF598, ZNF607, ZNF614, ZNF692, ZNF695, ZNF704, ZNF74, ZNF749, ZNF804A, ZNF835, ZNF883, ZNHIT2, ZNHIT6, ZPR1

Column: 41467_2024_51229_MOESM6_ESM.xlsx-siCDK12_down_genes-MyList; 41467_2024_51229_MOESM6_ESM.xlsx-siCDK12_down_genes-Gene_Symbol
Genes (1010): ABAT, ABCA12, ABCB4, ABCC6, ABCD1, ABCG1, ABHD11, ABHD16B, ABHD4, ABI3, ABLIM3, ACAD10, ACKR3, ACOT8, ACP6, ACRBP, ACSF2, ACTA2, ADAM20, ADAM21, ADAM7, ADAMTS10, ADAMTS7, ADGRD1, ADGRL3, ADH6, ADM2, ADPRH, ADPRHL1, ADPRM, AGAP2, AGO4, AGPAT4, AGTRAP, AIG1, ALDH1A1, ALDH1A3, ALDH6A1, ALPK1, AMDHD2, AMTN, ANGPT4, ANKRD23, ANKRD6, AP3B2, AP4M1, APOBEC3F, APOD, ARHGAP31, ARHGAP35, ARHGEF39, ARHGEF40, ARMH1, ARSA, ARV1, ASB16, ASB9, ASCL3, ASF1B, ASPHD1, ATL1, ATP2A3, ATP2B2, B3GALT9, B3GAT1, B3GNT3, B3GNT9, B4GALNT1, B4GALT7, B9D1, BACE1, BAZ2B, BBS1, BBS10, BBS12, BCDIN3D, BCKDK, BCL11A, BCL2L2, BEAN1, BHLHE41, BIRC7, BRD3OS, BST2, BTBD2, BTBD8, BTN3A1, BTN3A3, C11orf16, C14orf132, C17orf67, C1QTNF12, C1RL, C1orf94, C2CD4C, C2orf72, C2orf81, C3orf18, C3orf70, C6orf47, CAB39L, CABP7, CACNG6, CACNG7, CAMK2N2, CASP8AP2, CASTOR1, CBS, CBY1, CCDC149, CCDC177, CCDC184, CCDC188, CCDC24, CCDC71, CCDC8, CCDC9B, CCIN, CCKAR, CCM2, CCM2L, CCN4, CD101, CD207, CD37, CD96, CD99L2, CDC42EP5, CDH15, CDHR5, CDK12, CDKN2B, CEACAM19, CELF5, CEMP1, CEP68, CERK, CFAP184, CFAP300, CFHR3, CGREF1, CHAD, CHCHD5, CHGB, CHI3L1, CHMP2A, CHRM1, CHST1, CHURC1-FNTB, CIMIP2C, CISD3, CKMT1A, CKMT1B, CKMT2, CLCF1, CLCN2, CLCNKA, CLDN18, CLEC4F, CLHC1, CLIC3, CMTM4, CNIH3, CNPY4, CNRIP1, CNTN1, CNTNAP4, COL11A1, COL4A5, COL5A1, COL9A2, COLGALT2, COLQ, COMTD1, COQ5, CPE, CRHR1, CRLF1, CRYBB3, CSMD2, CSRNP3, CSRP3, CSTA, CT83, CTPS2, CTSO, CTXN1, CXCL14, CYB5R1, CYBRD1, CYGB, CYP26C1, CYP2A6, CYP2E1, CYP2F1, CYP4F12, CYS1, CYTH2, DBNDD1, DCAF10, DCAF12L2, DCAKD, DCC, DCP1B, DDAH2, DDIT4, DDX60, DECR1, DEMA1, DEPTOR, DESI1, DET1, DGKG, DHRS4, DHTKD1, DHX32, DIRAS1, DISP2, DLEU7, DLK2, DNAAF19, DNAH5, DNAI1, DNAI3, DNAJC22, DNAJC30, DNAL4, DNASE1L1, DNHD1, DNM1, DOCK10, DOK1, DOK6, DPM3, DRAXIN, DRD1, DRD2, DTX1, DUSP16, DUSP6, DVL2, E2F5, E2F8, EBF4, EDAR, EDN3, EDNRA, EEFSEC, EFEMP2, EFNA4, EFNB3, EGFR, EHHADH, EMX1, EN1, ENDOV, ENOX1, EPHA10, EPHA5, ERMAP, ESRRB, EVA1C, EVI5L, EXOC6, EXTL1, EYS, F11R, F2RL2, F8, FAM110D, FAM120AOS, FAM131B, FAM135B, FAM153A, FAM171A2, FAM219A, FAM219B, FAM227B, FAM3A, FAM86B1, FANCF, FAXC, FBXL16, FBXL7, FBXO2, FBXO36, FBXW8, FBXW9, FGF21, FGFBP3, FHL3, FIGNL2, FLRT2, FLYWCH2, FNDC5, FOXS1, FRMPD4, FSIP2, FUOM, FXYD6, FZD2, G6PC3, GABPB2, GABRD, GABRG2, GABRP, GALNT15, GALNT9, GAMT, GBA1, GBGT1, GDAP1L1, GDF11, GGT1, GIMAP2, GJA5, GK, GLB1L, GLI1, GLMP, GLRB, GLT8D2, GMPR2, GNGT2, GOLGA7B, GPC2, GPR137C, GPR153, GPR161, GPR173, GPR20, GPR55, GPX2, GPX7, GRAP2, GRIN2A, GRTP1, GSAP, GSC, GSTA4, GTPBP2, GUCY1A2, GUCY1B1, GXYLT2, GYPE, H2AC15, HABP4, HACD1, HAPLN2, HAPLN4, HARBI1, HAS2, HAS3, HCN1, HCN3, HEATR9, HECW1, HECW2, HEMK1, HEPH, HIP1, HLA-F, HOMEZ, HORMAD1, HOXA6, HOXC11, HOXC5, HPCAL4, HR, HRK, HS3ST4, HSCB, HSD17B14, HSD17B3, HSPB2, HTR2C, IDH2, IDUA, IFI44L, IFNAR2, IFT140, IFT27, IFT70A, IFT80, IFT88, IGFBP5, IGFLR1, IGLON5, IGSF11, IHO1, IL12RB2, IMPG2, INPP5D, INTS6, IP6K3, IQCH, IQCJ, ISLR, ITGB3, ITIH6, JAM2, JMJD4, JPH2, JPH4, KAT14, KBTBD3, KCNC1, KCNG1, KCNH5, KCNJ8, KCNK10, KCNK6, KCNMB2, KCNN1, KCNQ4, KDM4D, KHNYN, KIAA1210, KIF24, KIF26B, KIF5A, KIFC2, KLF15, KLHDC7A, KLHDC8A, KLHDC8B, KLHL22, KLHL26, KLHL3, KNDC1, KRABD2, KRCC1, KREMEN1, KRT14, KRT222, L1CAM, LACTB2, LBX2, LCTL, LDLRAD4, LEFTY1, LEFTY2, LEMD1, LENG1, LHPP, LIAT1, LIMD2, LMBRD2, LMLN, LMO3, LMOD1, LNP1, LPAR2, LRFN3, LRIG2, LRRC3, LRRC4B, LRRC66, LRRC74A, LYG1, LYPD6, LYRM9, MACROH2A2, MAGEC1, MAGIX, MANEAL, MAP3K10, MAST1, MATCAP1, MAVS, MBD5, MCIDAS, MED11, MED22, MED29, MEF2C, MEIS3, METAP1D, METRN, MEX3A, MFSD2A, MGAT3, MGP, MICU3, MKNK1, MLYCD, MMACHC, MN1, MOCOS, MORN1, MOSPD3, MOV10L1, MOXD1, MPI, MPZ, MSANTD2, MSRB2, MSS51, MSTN, MTCL3, MTERF2, MUS81, MVB12A, MYBPH, MYCL, MYH1, MYH4, MYO15B, MYOCD, MYOM1, NAGA, NBPF4, NBPF6, NDUFAF3, NELFE, NEXN, NFE2, NIPSNAP1, NIT1, NKD1, NLGN1, NME3, NMRK1, NODAL, NOL3, NOTCH3, NOVA2, NOXA1, NPB, NPTXR, NQO2, NRBP2, NRSN2, NRTN, NSUN7, NTRK3, NUDT16, NUDT18, OASL, OBSL1, OGDH, OLFML3, OMA1, OR3A1, OR3A2, OR4M2, ORAI3, ORC3, ORMDL2, OSCP1, P2RX6, P3H2, PADI3, PALMD, PAOX, PAPPA2, PAQR4, PARS2, PARVG, PAXX, PCDH17, PCDH18, PCDHA1, PCDHA11, PCDHA2, PCDHB11, PCDHB12, PCDHB13, PCDHB15, PCDHB4, PCDHB5, PCDHB7, PCDHB8, PCDHGC5, PCED1A, PCK2, PCSK2, PDE4B, PDGFB, PDGFRB, PELI3, PEX10, PEX6, PGGHG, PGLS, PHF11, PHF21B, PHOSPHO1, PIANP, PIEZO2, PIGM, PIGO, PIGP, PIGQ, PIH1D2, PKD2, PKDCC, PKDREJ, PLA2G7, PLAAT4, PLCXD3, PLD3, PLEKHB1, PLEKHG1, PLEKHG2, PLEKHH3, PLP1, PLXDC2, PLXNA4, PLXNB3, PNCK, PODNL1, POF1B, POLD4, POLL, POLR3GL, PPARGC1A, PPDPF, PPM1E, PPM1N, PPP1R1A, PPP1R26, PPP1R3F, PPP3CB, PRDM5, PREB, PRH2, PRICKLE1, PROX2, PRPF40B, PRR14L, PRR29, PRR3, PRR4, PRRT2, PRRX1, PRSS33, PSD2, PSMB9, PTGFR, PTGIS, PTPN9, PURG, PYCR3, PYGO1, R3HDM2, RAB11FIP4, RAB13, RAB24, RAB36, RAB39A, RAB3GAP2, RAB6D, RAMP2, RASD1, RASGRF2, RASSF4, RBP4, RCAN2, REEP6, RELL2, RERG, RETREG2, REX1BD, REXO5, RGL2, RGMA, RGS14, RGS19, RHBDL3, RILPL1, RIMS3, RIN1, RING1, RMI1, RNASE1, RNASE4, RNF112, RNF135, RNF146, RNF157, RNF169, RNF215, RNF217, ROBO3, ROGDI, RORC, ROS1, RPRD1A, RSPO3, RTKN, RTN2, RTP4, RUSF1, RWDD2B, RYR1, S1PR5, SALL4, SAMD15, SAMD9L, SBK1, SCAMP5, SCART1, SCN4B, SCRG1, SCRN2, SCUBE3, SDSL, SELENBP1, SEMA3B, SEMA3D, SEPTIN3, SEPTIN4, SERPINE3, SH3PXD2B, SHANK1, SHC2, SHE, SHFL, SHISA3, SHISA4, SIGLEC14, SIMC1, SLAIN1, SLC14A1, SLC16A14, SLC16A9, SLC17A5, SLC25A10, SLC25A11, SLC25A29, SLC25A43, SLC26A2, SLC29A1, SLC29A2, SLC29A4, SLC2A10, SLC2A12, SLC2A4, SLC2A4RG, SLC2A6, SLC30A2, SLC35E2B, SLC35F1, SLC35G2, SLC39A4, SLC44A5, SLC51A, SLC5A2, SLC66A3, SLC6A13, SLC6A16, SLC7A10, SLC8A2, SLFN12L, SLFN5, SLITRK2, SLITRK3, SLITRK6, SLN, SMIM10L2A, SMIM10L2B, SMIM14, SMOC1, SMOC2, SMPD2, SMUG1, SNAI3, SNAPIN, SNCG, SNX21, SOCS2, SOSTDC1, SOX5, SOX6, SPA17, SPAG4, SPAG8, SPATA12, SPATA2L, SPATA31H1, SPATA6, SPC24, SPINK5, SPOCD1, SPRED3, SPRYD4, SRD5A1, SRD5A3, SRRM3, SSH3, SSPN, SSTR2, STARD8, STAT6, STK32A, STK39, STMN3, STON1, STRADA, STYXL1, SULF1, SULF2, SUMF1, SUOX, SVEP1, SYCE1, SYCP2, SYNC, SYNGR4, SYNPO2L, SYP, TAB1, TAF12, TAFA2, TAFA5, TANGO6, TAS2R13, TAS2R14, TAS2R19, TAS2R20, TAS2R31, TAS2R50, TASOR, TBC1D10C, TBL2, TBX22, TBX5, TCAF1, TCEAL3, TCF19, TCN1, TDRD6, TECPR2, TEDC1, TEDC2, TEF, TENM4, TENT5D, TERF2, TGFB1I1, THAP8, THTPA, TIGD6, TINF2, TJP3, TLCD2, TLR5, TLX2, TMEM121, TMEM132D, TMEM134, TMEM141, TMEM151A, TMEM151B, TMEM154, TMEM170B, TMEM176B, TMEM178B, TMEM179B, TMEM187, TMEM198, TMEM220, TMEM223, TMEM229B, TMEM234, TMEM35B, TMEM37, TMEM71, TMEM8B, TMEM92, TMT1B, TNFAIP6, TNFRSF10C, TNFRSF14, TNFSF15, TNFSF4, TNK1, TNRC6C, TNS2, TOMM40L, TOP3B, TP53I3, TPGS1, TRAPPC6A, TRIM17, TRIM22, TRIM56, TRMT1L, TRNP1, TRPC1, TRPC3, TRPC5, TRPM4, TRPT1, TSPAN10, TSPAN33, TSPYL4, TTC8, TTLL6, TTYH1, TUBA3D, TUBA3E, TUBA8, TXLNB, UBA7, UBE3B, UCP2, UCP3, UNC13A, USP51, VGLL2, VIPR1, VMAC, VPS37D, VPS39, VPS9D1, WBP1L, WDR31, WNT10B, WNT5B, WSCD2, XKR5, XYLT1, YBX2, YPEL4, ZBED8, ZBTB12, ZBTB22, ZBTB4, ZBTB42, ZBTB45, ZBTB7C, ZC3H10, ZDHHC1, ZDHHC12, ZDHHC13, ZDHHC22, ZER1, ZFHX2, ZFP3, ZFP62, ZFPL1, ZHX2, ZKSCAN7, ZNF132, ZNF133, ZNF135, ZNF189, ZNF19, ZNF214, ZNF219, ZNF221, ZNF251, ZNF254, ZNF285, ZNF300, ZNF311, ZNF334, ZNF337, ZNF347, ZNF362, ZNF439, ZNF467, ZNF469, ZNF48, ZNF497, ZNF502, ZNF526, ZNF557, ZNF561, ZNF579, ZNF594, ZNF610, ZNF619, ZNF623, ZNF627, ZNF630, ZNF641, ZNF660, ZNF662, ZNF671, ZNF69, ZNF691, ZNF70, ZNF700, ZNF703, ZNF747, ZNF76, ZNF764, ZNF771, ZNF772, ZNF774, ZNF775, ZNF776, ZNF784, ZNF786, ZNF860, ZNF91, ZSCAN16, ZSCAN18, ZSCAN20, ZSCAN23, ZSCAN26, ZSCAN30, ZSCAN31, ZSCAN9, ZSWIM3, ZSWIM5, ZYG11B

Column: 41467_2024_51229_MOESM6_ESM.xlsx-siCDK12_up_genes-MyList
Genes (459): ABCA5, ABCB1, ABCC2, ABCD2, ABCG2, ABHD5, ACP4, ACTBL2, ACTC1, ADAM28, ADAMTS3, ADCK2, ADCY8, ADGB, ADGRE1, ADGRG6, ADM, AFAP1L2, AIFM3, ALOXE3, ALPP, ANGPTL4, ANK1, ANKRD30B, ANO2, APLN, APOE, AQP3, ARC, ARHGAP39, ARHGAP4, ARHGAP44, ARHGEF28, ARL14, ARL6, ART4, ASB2, ASB5, ASPNAT, ASTL, ATF5, ATG4A, ATP10A, ATP4A, ATP6V0A1, BCL2A1, BDKRB1, BICD2, BICDL2, BIRC3, C11orf86, C11orf96, C12orf42, C18orf63, C1orf226, C6orf15, CA2, CA8, CACNA1B, CACNA1D, CACNB4, CALHM3, CAPN6, CAVIN2, CCDC88C, CCL20, CCL26, CCL3, CCL4, CCL7, CCNB3, CCNYL1, CCR3, CD163, CD177, CD247, CD69, CD82, CD83, CDCP1, CDK15, CDO1, CDS1, CEBPD, CEP295NL, CFAP251, CFTR, CGB1, CGB2, CGB5, CGB8, CHRDL1, CHRNA9, CHST11, CHST13, CIMIP2A, CLCN5, CLDN6, COL15A1, COL17A1, COL2A1, COLEC10, COQ8A, CPA5, CPEB3, CPEB4, CREG2, CRHBP, CRISPLD2, CRYGC, CSF2, CSF3, CXCL10, CXCL3, CXCL5, CXCL8, CYP1A1, CYP24A1, CYRIA, DAPK1, DAW1, DCLK1, DENND3, DHX58, DIRAS2, DKK1, DKK2, DMBT1, DNAH10, DNAJC12, DPF3, DPP4, EBF3, EBLN1, EGLN3, EGR3, EID3, EMILIN1, ENPP2, ENPP4, ENTREP1, EPAS1, EPHA8, EREG, ERO1B, F12, F13A1, FAM107A, FAM120A, FAM133A, FAM135A, FAM171B, FAM234B, FAM9B, FHIP1A, FILIP1, FOXA1, FOXH1, FRMD3, G0S2, GAB2, GABRA2, GABRA5, GABRR1, GAL3ST1, GAREM1, GCH1, GDF15, GFOD1, GJB3, GLDC, GNG12, GOLGA6C, GOLT1A, GPAT3, GPBAR1, GPD1, GPD1L, GPR137B, GPR180, GPR37, GRB14, GRHL1, GRIK5, GSX2, GXYLT1, H1-6, H2AC1, H2BC1, H2BC3, HCK, HCST, HES6, HHAT, HKDC1, HOXD1, HOXD9, HS6ST3, HSF2BP, HSPB3, HTR3A, HUS1B, IGF2BP1, IGFL2, IL12B, IL1R1, IL20RA, IL23A, IL6, IL6ST, ISLR2, ITGA10, ITGAM, ITGB2, ITGB6, ITM2C, ITPR1, JAZF1, KBTBD8, KCNA1, KCNH1, KCNJ15, KCNJ2, KCNK5, KCNMB3, KHDC1L, KISS1, KLF2, KLF4, KLHL40, KLRC2, KLRC3, KRT4, KRT5, KRT79, KRTAP2-3, KRTAP3-1, LAG3, LAMA3, LAMB3, LAPTM5, LDHAL6B, LGALS14, LIN28B, LIPC, LIPG, LIPH, LONRF2, LRFN5, LUM, LY6G5C, LY6G6C, MAB21L4, MAGEL2, MAP1LC3C, MAP3K8, MARCHF3, MASP2, MAT1A, MC4R, MC5R, ME3, MEGF10, MEP1A, MET, MFAP5, MFRP, MGLL, MINDY2, MLC1, MMP13, MMP20, MOB3B, MPIG6B, MTMR7, MUC1, MYCT1, MYH15, MYL11, MYO1E, MYO7A, MYOM2, NAP1L3, NAPSA, NARS2, NCF4, NDEL1, NECAB2, NEK10, NEURL1, NLRP10, NLRP3, NOS1AP, NPPB, NR0B1, NR1H4, NR4A2, NR4A3, NRL, NWD2, OLR1, OPTC, OR51B5, OR52D1, OTUD4, OTUD6B, PADI1, PAG1, PCDH7, PDCD2L, PDK4, PDZRN3, PEG10, PHACTR3, PHLDA2, PIK3CB, PLAU, PLEKHA6, PLEKHA7, PLEKHB2, POMZP3, PPP1R27, PRDM12, PRDM9, PROSER2, PRR9, PRUNE2, PSAPL1, PSG5, PSG8, PTX3, PYGM, RBPJ, RCAN1, RFK, RGS10, RGS16, RGS2, RGS20, RGS9, RHOV, RIMS2, RIPK4, RMND5A, RNF144B, RNF152, RNF208, RNF225, RPA4, RPL3L, RRAD, RTL3, RTL5, S100A14, S100A3, S100A5, S1PR1, SAA1, SACK1E, SAMD5, SAMHD1, SCARA5, SCEL, SCN9A, SCNN1A, SDHAF3, SEMA7A, SERINC5, SERPINB2, SERPINB7, SERTM1, SEZ6, SH2D4A, SH3BGRL2, SH3GL2, SHISA2, SIX2, SLA, SLC25A19, SLC27A6, SLC34A3, SLC38A5, SLC39A8, SLC44A3, SLC5A4, SLC8A1, SLC9A9, SLCO5A1, SLIT2, SLIT3, SMIM10, SNX32, SORL1, SOX8, SP7, SPACA4, SPANXN3, SPEF1, SSUH2, STK31, SUSD5, SWAP70, SYBU, SYCP2L, SYT8, SYTL3, TACC2, TAF4B, TAFA4, TDRP, TEC, TEK, TEX29, TFAP2A, TFRC, TGFBR3, TGM1, TGM4, TIPARP, TLCD4, TLE4, TMC8, TMEM132E, TMEM33, TMEM38B, TMEM95, TMTC2, TNF, TNFAIP3, TNFRSF18, TOGARAM2, TPK1, TRAF1, TRAPPC6B, TRIM36, TRIM51, TRIML2, TSSK6, TULP2, UMAD1, USP43, VNN1, VSTM1, VWC2, VWF, VXN, WDR36, WNT3, WNT7A, WNT9A, WWC1, XIRP1, ZBED2, ZFP82, ZNF283, ZNF296, ZNF385D, ZNF540, ZP3

Column: 41467_2024_51229_MOESM6_ESM.xlsx-siCDK12_up_genes-Gene_Symbol
Genes (460): ABCA5, ABCB1, ABCC2, ABCD2, ABCG2, ABHD5, ACP4, ACTBL2, ACTC1, ADAM28, ADAMTS3, ADCK2, ADCY8, ADGB, ADGRE1, ADGRG6, ADM, AFAP1L2, AIFM3, ALOXE3, ALPP, ANGPTL4, ANK1, ANKRD30B, ANO2, APLN, APOE, AQP3, ARC, ARHGAP39, ARHGAP4, ARHGAP44, ARHGEF28, ARL14, ARL6, ART4, ASB2, ASB5, ASPNAT, ASTL, ATF5, ATG4A, ATP10A, ATP4A, ATP6V0A1, BCL2A1, BDKRB1, BICD2, BICDL2, BIRC3, C11orf86, C11orf96, C12orf42, C18orf63, C1orf226, C6orf15, CA2, CA8, CACNA1B, CACNA1D, CACNB4, CALHM3, CAPN6, CAVIN2, CCDC88C, CCL20, CCL26, CCL3, CCL4, CCL7, CCNB3, CCNYL1, CCR3, CD163, CD177, CD247, CD69, CD82, CD83, CDCP1, CDK15, CDO1, CDS1, CEBPD, CEP295NL, CFAP251, CFTR, CGB1, CGB2, CGB5, CGB8, CHRDL1, CHRNA9, CHST11, CHST13, CIMIP2A, CLCN5, CLDN6, COL15A1, COL17A1, COL2A1, COLEC10, COQ8A, CPA5, CPEB3, CPEB4, CREG2, CRHBP, CRISPLD2, CRYGC, CSF2, CSF3, CXCL10, CXCL3, CXCL5, CXCL8, CYP1A1, CYP24A1, CYRIA, DAPK1, DAW1, DCLK1, DENND3, DHX58, DIRAS2, DKK1, DKK2, DMBT1, DNAH10, DNAJC12, DPF3, DPP4, EBF3, EBLN1, EGLN3, EGR3, EID3, EMILIN1, ENPP2, ENPP4, ENTREP1, EPAS1, EPHA8, EREG, ERO1B, F12, F13A1, FAM107A, FAM120A, FAM133A, FAM135A, FAM171B, FAM234B, FAM9B, FHIP1A, FILIP1, FOXA1, FOXH1, FRMD3, G0S2, GAB2, GABRA2, GABRA5, GABRR1, GAL3ST1, GAREM1, GCH1, GDF15, GFOD1, GJB3, GLDC, GNG12, GOLGA6C, GOLT1A, GPAT3, GPBAR1, GPD1, GPD1L, GPR137B, GPR180, GPR37, GRB14, GRHL1, GRIK5, GSX2, GXYLT1, H1-6, H2AC1, H2BC1, H2BC3, HCK, HCST, HES6, HHAT, HKDC1, HOXD1, HOXD9, HS6ST3, HSF2BP, HSPB3, HTR3A, HUS1B, IGF2BP1, IGFL2, IL12B, IL1R1, IL20RA, IL23A, IL6, IL6ST, ISLR2, ITGA10, ITGAM, ITGB2, ITGB6, ITM2C, ITPR1, JAZF1, KBTBD8, KCNA1, KCNH1, KCNJ15, KCNJ2, KCNK5, KCNMB3, KHDC1L, KISS1, KLF2, KLF4, KLHL40, KLRC2, KLRC3, KRT4, KRT5, KRT79, KRTAP2-3, KRTAP3-1, LAG3, LAMA3, LAMB3, LAPTM5, LDHAL6B, LGALS14, LIN28B, LIPC, LIPG, LIPH, LONRF2, LORICRIN, LRFN5, LUM, LY6G5C, LY6G6C, MAB21L4, MAGEL2, MAP1LC3C, MAP3K8, MARCHF3, MASP2, MAT1A, MC4R, MC5R, ME3, MEGF10, MEP1A, MET, MFAP5, MFRP, MGLL, MINDY2, MLC1, MMP13, MMP20, MOB3B, MPIG6B, MTMR7, MUC1, MYCT1, MYH15, MYL11, MYO1E, MYO7A, MYOM2, NAP1L3, NAPSA, NARS2, NCF4, NDEL1, NECAB2, NEK10, NEURL1, NLRP10, NLRP3, NOS1AP, NPPB, NR0B1, NR1H4, NR4A2, NR4A3, NRL, NWD2, OLR1, OPTC, OR51B5, OR52D1, OTUD4, OTUD6B, PADI1, PAG1, PCDH7, PDCD2L, PDK4, PDZRN3, PEG10, PHACTR3, PHLDA2, PIK3CB, PLAU, PLEKHA6, PLEKHA7, PLEKHB2, POMZP3, PPP1R27, PRDM12, PRDM9, PROSER2, PRR9, PRUNE2, PSAPL1, PSG5, PSG8, PTX3, PYGM, RBPJ, RCAN1, RFK, RGS10, RGS16, RGS2, RGS20, RGS9, RHOV, RIMS2, RIPK4, RMND5A, RNF144B, RNF152, RNF208, RNF225, RPA4, RPL3L, RRAD, RTL3, RTL5, S100A14, S100A3, S100A5, S1PR1, SAA1, SACK1E, SAMD5, SAMHD1, SCARA5, SCEL, SCN9A, SCNN1A, SDHAF3, SEMA7A, SERINC5, SERPINB2, SERPINB7, SERTM1, SEZ6, SH2D4A, SH3BGRL2, SH3GL2, SHISA2, SIX2, SLA, SLC25A19, SLC27A6, SLC34A3, SLC38A5, SLC39A8, SLC44A3, SLC5A4, SLC8A1, SLC9A9, SLCO5A1, SLIT2, SLIT3, SMIM10, SNX32, SORL1, SOX8, SP7, SPACA4, SPANXN3, SPEF1, SSUH2, STK31, SUSD5, SWAP70, SYBU, SYCP2L, SYT8, SYTL3, TACC2, TAF4B, TAFA4, TDRP, TEC, TEK, TEX29, TFAP2A, TFRC, TGFBR3, TGM1, TGM4, TIPARP, TLCD4, TLE4, TMC8, TMEM132E, TMEM33, TMEM38B, TMEM95, TMTC2, TNF, TNFAIP3, TNFRSF18, TOGARAM2, TPK1, TRAF1, TRAPPC6B, TRIM36, TRIM51, TRIML2, TSSK6, TULP2, UMAD1, USP43, VNN1, VSTM1, VWC2, VWF, VXN, WDR36, WNT3, WNT7A, WNT9A, WWC1, XIRP1, ZBED2, ZFP82, ZNF283, ZNF296, ZNF385D, ZNF540, ZP3
